Source: Rummagene, which extracts columns of genes from supplementary tables. Genes are given as human symbols even where the study used another organism, and not in the table's order.

Genes (15): CCL2, CCL20, CCL23, CCL7, CD274, CXCL1, CXCL2, CXCL3, IL6, IL7R, ITGB8, TNFAIP6, TNFAIP8, TNFRSF4, TRAF1
Column: v1.xml-Table_III-Unnamed_0

Paper: PMC3370151
